Paper: PMC10635605
Gene lists read by software from the paper's tables and supplementary files (Rummagene). Names were converted to human gene symbols, whatever the organism studied; row order is not kept.

Column: hc9-7-e0313-s001.docx-0-Target_gene
Genes (9): STAT3 MAPK1 SLC10A1 KDR MET AXL MAPK3 EGFR AKT1
